Paper: PMC3478170
Source: Rummagene, which extracts columns of genes from supplementary tables. Genes are given as human symbols even where the study used another organism, and not in the table's order.

Column: 1752-0509-6-105.nxml--Gene_Symbol
Caption: a statistics p value less than 0.05 in ECPsp-expressing cells relative to controls (Table **1**)  Genes induced by ECPsp more than twofold relative to the controlFZD4SULF1TNFRSF8IFIT5IFI30EGR1IFI35VCAM1GBP1FGF2IFI16STAT1PLSCR1IRF7CD7IFI27DHX58PLCG2UBE2L6IFI6BST2NCF2ZC3HAV1PLCB4EDN1C1RCOL1A2SP100PARP12GRB10TLR2ISG15DTX3LIFNB1UBA7TYMPNT5C3GMPROAS3AIM2CXCL16PRSS23TRIM5STON2C4AC4B
Genes (47): SAMD9L, LAMP3, GBP4, CEACAM1, IFIH1, TLR3, IFIT3, RASGRP3, HERC5, USP18, OLR1, CMPK2, CXCL10, ISG20, OAS1, OAS2, XAF1, IDO1, SP110, IFI44L, IFITM1, TNFSF10, STAT2, IFIT2, CCL5, IFIT1, HCAR3, EPSTI1, RSAD2, MX2, NEDD9, CFB, ANGPT1, IFI44, HSH2D, TRANK1, TMEM140, OASL, CASP1, CXCL11, PLAAT4, TRIM22, RIGI, HERC6, MX1, PARP9, PARP14

Column: 1752-0509-6-105.nxml--Gene_symbol
Genes (46): GMPR, OAS3, SULF1, ISG15, GBP1, IRF7, EGR1, DHX58, CXCL16, C4B, PLCB4, STON2, FZD4, PARP12, CD7, IFI30, DTX3L, AIM2, STAT1, EDN1, IFIT5, TYMP, PLSCR1, C1R, VCAM1, IFI6, UBE2L6, SP100, GRB10, PRSS23, C4A, PLCG2, IFNB1, ZC3HAV1, NCF2, COL1A2, TNFRSF8, BST2, IFI35, IFI27, IFI16, UBA7, TLR2, TRIM5, NT5C3A, FGF2
